Paper: PMC8551329
Gene lists read by software from the paper's tables and supplementary files (Rummagene). Names were converted to human gene symbols, whatever the organism studied; row order is not kept.

Column: 41598_2021_Article_533.nxml--Official_gene_symbol
Caption: The transcriptomic analysis evaluated 10**2**  The selected differentially expressed genes (DEGs) in response to peri-conceptional undernutrition in the myometrium of pigs during the peri-implantation period, classified based on the function of encoded productsGroup 1: The endocrine activityUpHMGCRCYP39A1HSD17B8NSDHLHSD11B1DownCOX2PGRMC2Group 2: Embryo-maternal interactionsPGRMC1PECAM1ICAM3ICAM1ANXA2ANXA11ANGPTL2HOXA10MUC13Group 3: Mechanisms of proliferation and differentiationCSRNP1ANAPC7GADD45AETS2SRCANAPC5NHEJ1PCNAMAP2K1HIF1AABCB8ABCF1ABCG2ANAPC16CD9AIFM2SDF2L1ABCD4HOXA3POU2F1MARCH7
Genes (25): GPX3, EPC1, IRF2BP2, PHACTR2, ACTA1, FXYD3, RBP4, SCNN1A, NPY, MEF2C, REST, HTR1B, HOOK3, ZFHX4, NMB, ZBTB44, FZD1, SLC4A7, PELO, SRPX, WNT2, SLC16A1, HNRNPLL, DDX39B, FOXP2

Column: 41598_2021_Article_533.nxml--Regulation
Genes (37): CSRNP1, HOXA10, AIFM2, POU2F1, ABCD4, ANAPC7, HIF1A, HOXA3, ANAPC16, HSD11B1, HMGCR, HSD17B8, ICAM1, GADD45A, ANXA11, ABCF1, PGRMC2, PGRMC1, CYP39A1, MAP2K1, NSDHL, MT-CO2, ICAM3, MARCHF7, NHEJ1, ANAPC5, SDF2L1, ABCB8, MUC13, ANGPTL2, PECAM1, ETS2, ANXA2, SRC, ABCG2, CD9, PCNA
